Paper: PMC9886283 (part 87 of 238)
Gene lists read by software from the paper's tables and supplementary files (Rummagene). Names were converted to human gene symbols, whatever the organism studied; row order is not kept.

Column: Table1.XLSX-target_module_dn_symbol-Unnamed_37
Caption: Click here for additional data file
Genes (2241): A2M AAK1 AAR2 AARSD1 ABCC10 ABCC3 ABCF1 ABHD17B ABI1 ACACA ACAD8 ACAT2 ACD ACLY ACO1 ACOT7 ACOT8 ACOT9 ACSF2 ACSM3 ACTG2 ACTN3 ACTR6 ACVRL1 ADAM10 ADAM11 ADAMTS6 ADAT1 ADCK2 ADCY2 ADGRB1 ADGRB2 ADGRE5 ADGRL2 ADI1 ADIRF ADNP ADO ADORA2B ADRB1 AEBP1 AEN AFG3L2 AGBL5 AGO1 AGPAT1 AGPAT4 AGR2 AGRN AHDC1 AHSA1 AKAP17A AKAP3 AKR1A1 AKR1B1 AKR7A2 AKT1 ALDH18A1 ALDH1A2 ALDH3B1 ALDH3B2 ALDH8A1 ALDH9A1 ALDOA ALG12 ALMS1 ALPK1 ALS2CL AMBRA1 AMDHD2 AMIGO2 AMOT ANAPC5 ANGEL1 ANGPT2 ANGPTL2 ANK1 ANKRA2 ANKRD11 ANO2 ANP32A ANP32B ANXA4 ANXA6 ANXA7 AOAH AP3B2 AP4E1 APEX1 APIP APLP2 APOBEC3G APOM APOOL APP APPBP2 ARAP3 AREL1 ARF1 ARF5 ARFIP2 ARG1 ARG2 ARHGAP1 ARHGAP19 ARHGAP22 ARHGAP25 ARHGAP35 ARHGEF28 ARL2 ARL6IP1 ARL8B ARMC1 ARMCX4 ARNT2 ARPC3 ARPC4 ARPP19 ARSA ARSF ASB9 ASCC3 ASH1L ASL ASPM ASPN ASS1 ATF5 ATF6 ATF6B ATG13 ATG14 ATP11B ATP1A2 ATP1A3 ATP1B1 ATP1B3 ATP2B1 ATP2B3 ATP5F1A ATP5F1E ATP5IF1 ATP5MC2 ATP5MC3 ATP5MG ATP5PD ATP5PF ATP6AP1 ATP6V0D1 ATP6V0E2 ATP6V1A ATP6V1D ATP7A ATRNL1 ATRX ATXN1 AURKAIP1 AVPR1A B3GALT4 B4GALT5 B4GALT6 B4GAT1 B9D1 BAD BAG3 BAG6 BANP BARD1 BASP1 BATF3 BBLN BBS9 BCL11A BCL7B BCLAF1 BCOR BDH1 BECN1 BIN1 BIRC5 BLCAP BLMH BLTP2 BLVRA BLVRB BMAL2 BMERB1 BMI1 BMP5 BNIP3 BNIP3L BORA BORCS6 BPHL BRCA1 BRD3 BRD3OS BRD8 BRINP2 BRIX1 BRPF1 BRSK2 BRWD1 BSDC1 BST1 BST2 BTBD1 BTF3 BTN2A1 BUB1 BUB1B BUB3 BUD23 BUD31 BZW1 C10orf95 C1QA C1QB C1QBP C1R C1S C1orf115 C1orf174 C1orf216 C2CD5 C2orf68 C6orf47 C8orf33 CA2 CA6 CAB39 CAB39L CACNA1A CACNA1C CACNA2D1 CACNB3 CAD CALCOCO1 CALU CALY CAMK2B CAMK2N1 CAMK4 CAMSAP2 CANT1 CAP1 CAP2 CAPNS1 CARD10 CARF CARHSP1 CASC3 CASK CASP5 CASP7 CASQ1 CAST CAT CBFB CBX3 CBX4 CCDC102B CCDC106 CCDC186 CCDC51 CCDC59 CCDC85B CCDC92 CCK CCL11 CCL19 CCNA2 CCNB1IP1 CCNB2 CCND3 CCNF CCNG1 CCNI CCP110 CCPG1 CCRL2 CCT4 CCT5 CCT6A CCT8 CD1A CD2 CD226 CD28 CD2BP2 CD302 CD320 CD33 CD3G CD44 CD46 CD59 CD68 CD81 CDC123 CDC20 CDC25A CDC25B CDC25C CDC37L1 CDC42EP1 CDC6 CDC7 CDCA3 CDCA8 CDH13 CDH18 CDH8 CDH9 CDIP1 CDK1 CDK19 CDK4 CDKL3 CDKN1A CDKN3 CDON CDR2 CDT1 CEBPB CELF1 CEMIP2 CENPA CENPM CEP131 CEP135 CEP15 CEP152 CEP170 CEP68 CEP72 CEP97 CEPT1 CERK CERS2 CES2 CETN2 CETN3 CFAP44 CFAP46 CGRRF1 CHAC1 CHCHD3 CHEK2 CHERP CHIC2 CHM CHMP1B CHMP2A CHMP4A CHMP7 CHPT1 CHST8 CHSY1 CIAPIN1 CIRBP CKAP2 CKAP4 CKS2 CLCA2 CLDN4 CLDN8 CLEC10A CLIC4 CLOCK CLSTN1 CLSTN2 CLTC CMA1 CMC2 CMPK1 CNDP2 CNIH1 CNKSR1 CNKSR2 CNNM2 CNOT7 CNP CNTN1 COA1 COA3 COASY COG4 COG7 COL1A1 COL9A1 COL9A2 COLEC12 COLGALT1 COMMD4 COMMD9 COPB2 COPS3 COPS6 COPZ1 COPZ2 COQ2 CORIN CORO1B COTL1 COX10 COX15 COX16 COX17 COX5B COX6B1 COX8A CPA3 CPLANE1 CPNE1 CPNE6 CPSF1 CPTP CRABP2 CRBN CREB1 CRHR1 CRIP2 CRISP2 CRK CRKL CSAD CSDE1 CSE1L CSK CSNK1A1 CSNK1E CSNK1G1 CSNK2A2 CSPP1 CSRNP3 CSRP1 CST3 CSTB CSTF2T CTIF CTLA4 CTNNAL1 CTNND1 CTNS CTPS1 CTSB CTSC CTSK CTSL CUL2 CUL4A CUL4B CYB5B CYB5R2 CYCS CYP26B1 CYP27A1 CYP2D6 CYP2E1 CYP46A1 CYP4F11 CYREN CYTH2 CYTH4 CYTIP DAAM1 DAAM2 DACT1 DAD1 DAGLA DBF4 DBT DCBLD2 DCK DCLK1 DCN DCPH1 DCTD DCTN1 DCX DCXR DDAH1 DDHD2 DDO DDX10 DDX18 DDX3Y DDX42 DDX46 DDX50 DDX54 DDX56 DECR1 DECR2 DEK DELE1 DENND1B DENR DERA DES DEXI DFFB DGKG DGLUCY DGUOK DHCR24 DHCR7 DHRS1 DHX15 DHX9 DIMT1 DIPK1A DIPK2B DIS3 DKC1 DKK1 DKK3 DLAT DLD DLEC1 DLG2 DLGAP1 DLGAP5 DMAC2 DNAJA1 DNAJA3 DNAJB4 DNAJB6 DNAJB9 DNAJC1 DNAJC2 DNAL4 DNM1L DNMT3A DOCK9 DOK5 DONSON DPF3 DPH2 DPH5 DPT DPYSL2 DPYSL4 DRAP1 DRG1 DRICH1 DSE DTL DTYMK DUSP10 DUSP11 DUSP3 DUSP4 DYNLL1 DYNLRB1 DYNLT3 DZANK1 E2F4 E4F1 EBNA1BP2 EBP ECHS1 ECI1 ECI2 ECM1 ECSIT EDA EDC3 EDEM1 EDN1 EDN3 EDNRA EEF1A1 EEF1A2 EEF1B2 EEF1D EFCAB11 EFCAB14 EFCC1 EFHD1 EFNA5 EHD1 EIF2AK3 EIF2B3 EIF3E EIF3F EIF3I EIF3K EIF4A1 EIF4A3 EIF4B EIF4EBP1 EIF4ENIF1 EIF5 EIF5A EIF6 ELAC2 ELAPOR1 ELAVL3 ELF3 ELK3 ELL2 ELOC ELSPBP1 EMC1 EMC6 EMD ENDOD1 ENOPH1 ENSA ENTR1 ENTREP2 ENY2 EOGT EP300 EPB41L2 EPB41L5 EPHA4 EPHA5 EPHB1 EPHX2 EPN3 EPS8 ERAP1 ERBB3 ERBB4 ERF ERG28 ERH ERMP1 ERN1 ERP44 ESM1 ESPL1 ESRRA ESRRG ETFB ETNK2 ETV4 ETV7 EVI5 EXOC7 EXOSC7 EXT1 EXT2 EZH1 EZH2 F12 FABP5 FAHD2A FAM114A1 FAM120A FAM149B1 FAM168B FAM169A FAM193A FAM222B FAM234B FANCI FAS FASTK FASTKD3 FASTKD5 FAT2 FBL FBXL4 FBXO21 FBXO28 FBXO40 FBXO5 FCGRT FCRL2 FDFT1 FEN1 FERMT2 FERRY3 FEZ1 FFAR3 FGD6 FGF14 FGF5 FGF9 FHL2 FIG4 FILIP1L FIS1 FKBP1A FKBP1B FKBP4 FLI1 FLT4 FN3KRP FNBP1L FNDC3B FOLR1 FOXA1 FOXJ1 FOXJ3 FOXK2 FOXM1 FOXO3 FRMPD1 FRMPD4 FSCN1 FSTL1 FSTL3 FTH1 FTL FUS FUT1 FUT3 FXYD5 FZD9 G3BP1 G3BP2 GABPB1 GABRA1 GABRA4 GABRD GADD45A GAGE1 GAL3ST1 GAL3ST4 GALNT1 GAS2 GAS6 GATAD2A GATD3 GBP1 GCC1 GCLM GDAP1L1 GDF10 GDF15 GDPD2 GEMIN2 GEMIN4 GEMIN6 GFPT1 GFUS GGCX GGT1 GID8 GIGYF2 GINS1 GINS3 GIPC1 GLB1 GLB1L GLB1L2 GLI3 GLOD4 GLRX GLRX2 GLRX3 GLRX5 GLT8D1 GM2A GMDS GMFB GMIP GMNN GNA11 GNA13 GNA15 GNAI2 GNAL GNAS GNB5 GNG12 GNG13 GNLY GNPDA1 GNRH1 GNS GOLGA7 GOLT1B GOT1 GPC5 GPI GPN1 GPN3 GPR162 GPR171 GPR20 GPR3 GPR63 GPR87 GPRASP3 GPRIN2 GPS1 GPX7 GRB7 GREM1 GRHPR GRIK2 GRIK5 GRIN1 GRPEL1 GRSF1 GSDMB GSPT1 GSTP1 GSTZ1 GTF2A2 GTF3C2 GTPBP4 GTPBP8 GUK1 GUSB GYG1 GYS2 H1-10 H1-2 H2AC13 H2AC18 H2AC6 H2AC8 H2AX H2BC12 H2BC21 HACD2 HACD3 HADH HADHA HAT1 HAX1 HBP1 HBS1L HCCS HCFC1R1 HCFC2 HDAC1 HDAC2 HDAC4 HDAC6 HDDC2 HDGFL3 HEATR1 HEATR6 HELLS HES2 HEXA HGSNAT HIF3A HIGD1A HINFP HIP1 HJURP HK3 HLA-DPA1 HLA-DQB1 HMG20B HMGCS1 HMGN1 HMGN2 HMMR HNRNPD HNRNPL HNRNPUL1 HOMER1 HOXA10 HOXB2 HPF1 HPRT1 HPS4 HRH3 HS2ST1 HSBP1 HSD17B10 HSD17B12 HSD17B3 HSF1 HSP90AA1 HSPA14 HSPA1L HSPA8 HSPB1 HSPB3 HSPB6 HSPB8 HSPD1 HTATSF1 HYAL4 IARS2 IBTK ICA1 ICAM3 ICAM5 ICMT IDH1 IDI1 IDO1 IDS IER3 IFFO1 IFI16 IFITM2 IFNAR1 IFNGR1 IFRD2 IFT122 IFT140 IFT38 IFT70A IGF1R IGF2BP2 IL11 IL11RA IL13RA1 IL17RA IL1R1 IL22RA1 IL24 IL33 IL36R IL6ST IL7 ILF2 IMPA2 IMPDH2 INA INF2 INPP1 INPP4A INPP5D INTS6 IPO13 IPO5 IQGAP1 IQSEC2 IQSEC3 IRAG2 IRAK3 IRF1 IRF2BP1 IRF6 IRF7 ISLR IST1 ITCH ITGAE ITGB1 ITGB1BP1 ITGB5 ITIH3 ITIH5 ITPA ITPKB JADE1 JADE2 JAG1 JAG2 JCAD JMJD4 JMJD6 JOSD1 JPH2 JPT1 KALRN KANK2 KAT7 KATNIP KAZALD1 KCNA1 KCNC1 KCNC4 KCNJ16 KCNJ3 KCNK10 KCNK12 KCNMB4 KCTD14 KCTD15 KCTD3 KDELR2 KDM1A KDM2A KDM3A KDM4C KDM4D KDM6A KEAP1 KHK KHSRP KIAA0319 KIF11 KIF14 KIF1C KIF20A KIF20B KIF22 KIF2C KIF4A KIFBP KLC1 KLF7 KLF8 KLHDC2 KLHL25 KLHL29 KLK12 KNTC1 KREMEN2 KRT32 KRT76 KRT8 KTN1 KXD1 L2HGDH LAIR1 LAMB4 LAMC1 LAMP1 LAMP2 LAMTOR2 LAMTOR5 LANCL1 LARP4 LARP7 LBR LCOR LDOC1 LEMD3 LGALS1 LGALS4 LGMN LHX2 LIG1 LIMA1 LIMS1 LIMS2 LIN7C LIPA LIPE LMTK2 LONRF3 LOXL2 LPAR1 LPAR6 LPGAT1 LPIN1 LRFN3 LRIG2 LRP10 LRPAP1 LRRC49 LRRC59 LSM3 LSM4 LSM5 LSM7 LY96 LYPLA1 LYRM1 MACF1 MAD2L1 MADD MAEA MAGI2 MAGOH MAGT1 MAN1C1 MAP2 MAP2K4 MAP2K7 MAP3K10 MAP3K4 MAP3K7 MAP4K3 MAP4K4 MAP7D1 MAPK11 MAPK1IP1L MAPK3 MAPK6 MAPK9 MAPRE2 MAPRE3 MARCKSL1 MARK2 MAST2 MAT2B MATR3 MAU2 MBD4 MBNL3 MBOAT7 MCM2 MCM3 MCM3AP MCM9 MCOLN3 MDC1 MDM2 ME2 MED1 MED12 MED13L MED17 MED9 MEIS2 MELK MEN1 MEST METTL17 METTL2B METTL3 METTL4 METTL5 MGMT MGRN1 MGST3 MIA3 MICB MIF MILR1 MINK1 MIOS MIS12 MIS18A MKI67 MKLN1 MKNK1 MKRN2 MLEC MMACHC MMP12 MMP19 MMP2 MMRN2 MN1 MNAT1 MOB3B MPHOSPH10 MPHOSPH9 MPPED1 MPPED2 MPRIP MR1 MRFAP1L1 MRPL12 MRPL13 MRPL16 MRPL19 MRPL20 MRPL24 MRPL39 MRPL42 MRPL49 MRPL57 MRPL58 MRPS12 MRPS15 MRPS16 MRPS2 MRPS27 MRPS28 MRPS30 MRPS34 MRPS35 MRPS7 MRTFB MSMO1 MSR1 MSRB1 MSRB2 MST1 MSX1 MT1M MTCH2 MTDH MTG1 MTHFD1 MTHFD2 MTIF2 MTM1 MTSS2 MVD MYBL2 MYBPC1 MYCBP MYDGF MYF5 MYL12B MYL6 MYL6B MYO10 MYO1C MYO1D MYO1E MYO5C MYO9B MYOC MYOT MZT2A N4BP2L2 N4BP3 NAA50 NAAA NACAD NAP1L1 NAP1L3 NAT9 NBL1 NBN NBR1 NCAPD2 NCAPG NCAPH NCBP1 NCBP2 NCF4 NCR3 NDUFB11 NDUFB3 NDUFC1 NDUFS7 NDUFS8 NDUFV1 NEDD4 NEIL3 NELFCD NELL2 NET1 NEU1 NEU3 NEURL1 NEUROD2 NF1 NFE2 NFE2L2 NFKBIA NFKBIB NGDN NHEJ1 NID2 NIF3L1 NIPBL NIPSNAP1 NIPSNAP3B NIT1 NIT2 NLE1 NLRP1 NME4 NMI NMT1 NMU NNMT NNT NOD1 NOL3 NOLC1 NOP10 NOP16 NOP2 NOP56 NOSIP NOTCH4 NPAS3 NPAT NPC2 NPEPL1 NPHP4 NPLOC4 NPRL3 NR2F6 NRDC NRDE2 NRIP1 NRIP2 NRP2 NRTN NRXN2 NSA2 NSDHL NT5DC2 NT5E NTRK2 NUBP2 NUBPL NUDC NUDCD3 NUDT13 NUP133 NUP37 NUP43 NUP54 NUP62 NUP85 NUP88 NUP93 NUSAP1 NVL NXF1 NXF3 NXT2 ODR4 OGFOD1 OIP5 OMG OR10H3 OR12D3 ORAI3 ORC3 ORC6 ORMDL2 OSBP2 OSBPL8 OSBPL9 OSGEPL1 OSGIN2 OXA1L OXSM OXSR1 P2RX5 P4HA2 PA2G4 PACS2 PAFAH1B3 PAICS PAK4 PAK5 PAPOLG PAPSS2 PAQR4 PAQR6 PARN PARP1 PARP2 PARP4 PARP6 PATZ1 PAWR PAXIP1 PCBD1 PCBP2 PCBP4 PCCB PCDH1 PCDHB6 PCGF3 PCID2 PCK1 PCLO PCM1 PCMT1 PCNA PCSK1N PCSK5 PCYOX1 PDCD5 PDE3A PDE4B PDE4DIP PDE6B PDE7B PDE9A PDGFB PDHX PDIA4 PDIA5 PDK3 PDLIM1 PDLIM7 PEF1 PEG10 PEX19 PFKFB2 PFKFB4 PFN1 PGAM1 PGAP1 PGAP2 PGAP3 PGF PGK1 PGM1 PGM5 PGRMC1 PHB1 PHF20L1 PHGDH PHKA2 PHKB PHKG1 PHLDB1 PHYH PI4K2A PIBF1 PIEZO1 PIGK PIGL PIGP PIK3C3 PIK3CA PIK3R4 PIKFYVE PINK1 PIP4K2B PITPNM1 PITRM1 PKD1 PKMYT1 PKN1 PKN2 PKNOX2 PKP3 PLA2G15 PLA2G4A PLAAT4 PLAUR PLCB1 PLCG1 PLCXD1 PLEC PLEKHA5 PLEKHG6 PLEKHM1 PLIN2 PLIN3 PLK1 PLK4 PLOD3 PLXNB2 PMAIP1 PML PMP22 PMS1 PNN PNP POFUT1 POLA2 POLB POLD1 POLD3 POLG2 POLR1D POLR1E POLR2D POLR2G POLR2H POLR2I POLR3C POLR3D POM121 PON3 POP1 POP4 POP5 POPDC2 POU2F2 PPARA PPARG PPIA PPIC PPIE PPIF PPIH PPP1CA PPP1R12B PPP1R14B PPP1R37 PPP1R3A PPP1R7 PPP1R8 PPP2R1A PPP2R2A PPP2R5A PPP2R5C PPP2R5E PPP3R1 PPP4R2 PPP4R3A PPP6R3 PPWD1 PRAF2 PRC1 PRDM13 PRDM5 PRDX1 PRDX3 PRDX4 PRELID3A PRELP PRKAA1 PRKAB2 PRKAG2 PRKAR2A PRKCB PRKD2 PRKN PRMT1 PRMT5 PRMT7 PRODH2 PRPF3 PRPF4 PRPF6 PRPS2 PRR5 PRR5L PRRC2B PRRX1 PRSS53 PRUNE1 PRUNE2 PSAT1 PSD4 PSIP1 PSKH1 PSMA3 PSMA4 PSMA7 PSMB1 PSMB2 PSMB4 PSMB6 PSMB8 PSMD13 PSMD14 PSMD4 PSMD8 PSMD9 PSME2 PSME3 PSMF1 PSMG1 PSMG2 PTAFR PTBP1 PTCH2 PTDSS1 PTGER3 PTGES3 PTMA PTP4A2 PTPN1 PTPN12 PTPN14 PTPN2 PTPN22 PTPN7 PTPRC PTPRF PTPRK PTPRO PTPRR PTPRZ1 PTTG1 PUF60 PUS7 PUS7L PWP1 PXMP2 PYCR1 PYGO1 R3HCC1L R3HDM2 RAB11FIP2 RAB13 RAB14 RAB1B RAB23 RAB5A RAB5C RAB5IF RAB6B RABGGTA RABL3 RACGAP1 RAD17 RAD21 RAD51AP1 RAD54B RAD54L RAE1 RALB RALBP1 RALGPS1 RALGPS2 RAN RANBP17 RANBP2 RANGAP1 RAP2A RAPGEF2 RAPGEF4 RAPGEFL1 RAPSN RASA1 RASA2 RASL12 RASSF1 RBKS RBL2 RBM25 RBM28 RBM34 RBM42 RBPJ RCN1 RDX RECK REEP1 REEP5 REM1 REPIN1 RER1 REST RETREG3 RFC1 RFC2 RFC3 RFNG RFTN1 RFX3 RFX5 RGCC RGS16 RGS5 RHBDF1 RHBDF2 RHOA RHOBTB1 RHOT1 RIMS3 RIPK2 RIT1 RLN2 RMC1 RMI1 RNASEH1 RNF123 RNF130 RNF2 RNF25 RNF4 RNF41 RNH1 RNMT RNPS1 ROBO3 ROCK1 ROGDI ROR1 RPA1 RPA2 RPA3 RPA4 RPAP2 RPH3AL RPIA RPL10 RPL15 RPL17 RPL18 RPL19 RPL26L1 RPL27A RPL32 RPL35 RPL36AL RPL37A RPL38 RPL41 RPL5 RPL6 RPLP0 RPN1 RPP38 RPS12 RPS16 RPS21 RPS23 RPS29 RPS4Y1 RPS6 RPS6KA1 RPS6KA6 RPS6KB1 RPS8 RPSA RRAGA RRAGD RRBP1 RRP1B RRP8 RSAD1 RSAD2 RTL8A RTN2 RTP4 RUBCNL RUFY1 RUNDC3B RUNX2 RUSC2 RWDD2B RXYLT1 S100A13 S100A6 S1PR4 SACS SAMD4B SAR1A SAV1 SCAF11 SCAF8 SCAMP1 SCAND1 SCARA3 SCARB1 SCGB1D2 SCN2B SCN3A SCN7A SCN8A SCNN1D SCRN1 SCYL2 SCYL3 SDC1 SDC3 SDHB SEC11A SEC14L5 SEC23A SEC23IP SEC24D SEC31A SEC61A1 SEC61G SEH1L SELPLG SEMA3B SEMA3C SEMA4A SEMA4C SEMA6C SEMA6D SERP1 SERPINB1 SERPINB7 SERPING1 SF3B3 SF3B4 SF3B5 SFI1 SFXN3 SGCB SGCD SGCE SGK1 SH3BGR SH3BP5 SH3GL3 SH3GLB1 SH3TC2 SHB SHLD2 SHMT2 SHQ1 SIDT2 SIGLEC9 SIRT5 SIT1 SKIC2 SKIC8 SKP1 SLC11A2 SLC15A3 SLC16A3 SLC1A4 SLC1A6 SLC24A2 SLC25A12 SLC25A13 SLC25A14 SLC25A15 SLC25A20 SLC25A23 SLC25A6 SLC27A3 SLC27A6 SLC2A11 SLC2A4RG SLC30A5 SLC31A1 SLC35A1 SLC35B1 SLC35F6 SLC35G2 SLC3A2 SLC41A3 SLC43A3 SLC4A3 SLC5A1 SLC6A12 SLC75A1 SLC7A1 SLC7A4 SLC7A7 SLC8A1 SLIRP SLTM SMAD2 SMAD4 SMAD7 SMAGP SMARCA4 SMARCC1 SMARCD1 SMARCD2 SMC1A SMC4 SMCHD1 SMUG1 SNAI1 SNAPC1 SNCA SNCG SNF8 SNRNP40 SNRPA SNRPA1 SNRPD1 SNRPE SNRPF SNRPG SNRPN SNTB2 SNUPN SNW1 SNX24 SNX27 SNX6 SNX7 SOD3 SORBS3 SOS1 SOX12 SOX13 SP3 SPAG5 SPATA2 SPATA20 SPATA7 SPC25 SPCS3 SPDEF SPDL1 SPEG SPHK2 SPN SPON1 SPRED2 SPRING1 SPRY4 SPRYD7 SPTBN1 SPTLC1 SQLE SQSTM1 SRF SRGAP2 SRR SRSF11 SRSF3 SRSF7 SSBP1 SSR1 SSR2 STAMBP STARD5 STARD7 STAU1 STEAP1B STIL STK17B STK25 STMN1 STOM STON1 STS STUB1 STX16 STX4 STX6 SUCLG2 SULT1B1 SULT2B1 SUPT16H SUPT4H1 SUPT5H SUPT6H SUPT7L SUPV3L1 SUSD4 SUV39H1 SYDE1 SYF2 SYNCRIP SYNJ1 SYP SYPL1 SYT13 SZT2 TACC2 TACC3 TAF1B TAF4 TAF4B TAF7 TARS1 TAS2R16 TASP1 TAX1BP1 TBC1D16 TBC1D19 TBC1D4 TBCD TBK1 TBKBP1 TBL3 TBP TBPL1 TBX5 TBX6 TCEA2 TCEAL2 TCERG1 TCF3 TCF7L1 TCF7L2 TCP1 TCP11L1 TCTN3 TDRKH TEAD1 TECR TEDC2 TENM4 TENT4A TENT5C TERF2IP TERT TESK1 TET3 TEX10 TEX2 TFAM TFAP2A TFF3 TGFB1I1 TGM1 TGM3 TGOLN2 THAP11 THAP12 THBS2 THEM6 THNSL1 THOC5 TIAL1 TIMELESS TIMM13 TIMM17A TIMM17B TIMM50 TIMM9 TIMP1 TIMP4 TJP1 TJP2 TJP3 TK1 TLCD3A TLE1 TLL2 TLN2 TM9SF2 TM9SF3 TMBIM6 TMC6 TMED1 TMED10 TMED2 TMEM109 TMEM140 TMEM147 TMEM158 TMEM160 TMEM165 TMEM177 TMEM183A TMEM223 TMEM243 TMEM258 TMEM35A TMEM38B TMEM50A TMEM50B TMEM59 TMEM8B TMEM97 TMEM9B TMLHE TMPRSS4 TMX1 TMX4 TNFRSF10B TNFRSF12A TNFRSF14 TNFRSF21 TNFRSF4 TNFSF15 TNIP1 TNNT1 TNS4 TOLLIP TOMM20 TOMM34 TOMM70 TOP2A TOP3B TOR1A TOX4 TP53 TP53BP1 TP53I3 TP73 TPI1 TPM1 TPRA1 TPT1 TPX2 TRA2A TRAP1 TRAPPC11 TRAPPC12 TRAPPC3 TRAT1 TREM2 TRIB1 TRIB3 TRIM14 TRIM2 TRIM28 TRIM31 TRIM32 TRIM46 TRIM62 TRIP13 TRIP6 TRMT2A TRMT61A TRNAU1AP TRO TROAP TRPC4 TRPM1 TSC2 TSKS TSNAX TSNAXIP1 TSPAN14 TSPAN3 TSPAN4 TSPAN8 TSPYL1 TSR1 TTBK2 TTC27 TTLL12 TTN TUBA1A TUBA1B TUBB3 TUBG1 TUFT1 TULP3 TUSC3 TWF2 TWSG1 TXLNA TXN2 TXNRD1 TYMS UAP1 UBAC1 UBAP1 UBE2A UBE2C UBE2D2 UBE2E1 UBE2G1 UBE2I UBE2M UBE2Q1 UBE2S UBE3C UBFD1 UBR5 UCHL5 UCP3 UGCG UGGT1 UGGT2 ULK1 UMPS UNC119B UNG UPB1 UPP1 UQCR10 UQCRC1 UQCRFS1 UQCRH USP1 USP14 USP15 USP21 USP22 USP3 USP39 USP7 USP8 UTP11 UTP25 VAC14 VAMP8 VAPA VAPB VAT1 VDR VEGFA VEGFB VEZF1 VGLL4 VHL VIL1 VPS11 VPS28 VPS4A VPS54 VRK1 VRK3 VSNL1 VWA1 WAC WAPL WASF3 WASHC4 WASHC5 WDR12 WDR41 WDR45 WDR46 WDR77 WDR82 WFS1 WNK1 WNT4 WNT6 WWTR1 XBP1 XDH XPC XPNPEP3 XPO1 XRCC6 YARS1 YEATS4 YIF1A YLPM1 YTHDF1 YTHDF2 YWHAE YWHAH YWHAQ ZBED8 ZBP1 ZBTB22 ZBTB3 ZBTB7A ZBTB7B ZC3H3 ZC3H4 ZCCHC10 ZCCHC8 ZDHHC14 ZDHHC6 ZFP30 ZFP36 ZFP36L1 ZFP36L2 ZIC1 ZKSCAN4 ZKSCAN7 ZMYM3 ZNF140 ZNF174 ZNF184 ZNF202 ZNF215 ZNF219 ZNF227 ZNF235 ZNF236 ZNF280D ZNF282 ZNF304 ZNF324 ZNF33B ZNF34 ZNF350 ZNF354A ZNF385D ZNF423 ZNF426 ZNF428 ZNF44 ZNF440 ZNF442 ZNF451 ZNF467 ZNF484 ZNF506 ZNF510 ZNF532 ZNF688 ZNF711 ZNF804A ZNHIT1 ZSCAN32 ZSCAN9 ZSWIM8 ZWILCH

Column: Table1.XLSX-target_module_dn_symbol-Unnamed_38
Caption: Click here for additional data file
Genes (2259): A2M A4GALT AADAC AAMP AARS1 AASDHPPT ABCA6 ABCD4 ABCE1 ABCF3 ABHD17A ABHD18 ABL1 ABTB2 ACAD10 ACADVL ACAT1 ACBD3 ACHE ACLY ACOT9 ACTB ACTG2 ACTL6B ACTMAP ACTN1 ACTN4 ACTR1B ACTR3 ACVRL1 ADAM10 ADAM11 ADAP1 ADAP2 ADCY3 ADCY9 ADGRL4 ADH5 ADI1 ADM ADNP ADNP2 ADO AEBP1 AFF1 AFG3L2 AGBL2 AGER AGFG1 AGPAT1 AGPAT4 AHNAK AHSA1 AIDA AIF1 AIFM1 AIMP2 AIP AIRIM AK1 AKAP5 AKAP7 AKR1B1 AKR1B10 AKR7A2 AKT1 AKTIP ALAS1 ALDH18A1 ALDH1A1 ALDH1A3 ALDH3A1 ALDH3B1 ALDH7A1 ALDOA ALG3 ALG5 ALG6 ALKBH4 ALOX12 ALOX15B ALOXE3 AMIGO2 AMOT AMPH ANAPC1 ANAPC13 ANAPC5 ANG ANGEL2 ANGPTL4 ANK1 ANKHD1 ANKRD11 ANKRD12 ANKRD17 ANKRD26 ANKRD27 ANKRD36 ANP32B ANP32E ANXA1 ANXA11 ANXA5 ANXA7 ANXA9 AOAH AOC2 AP1G1 AP3B2 AP3D1 AP3S1 AP5Z1 APBB3 APEX1 APH1A API5 APLP1 APOBR APOL1 APOO APP APRT APTX AQP9 ARAF ARC ARF1 ARFIP2 ARHGAP1 ARHGAP19 ARHGAP25 ARHGAP32 ARHGAP5 ARHGDIG ARHGEF2 ARL1 ARL14 ARL2 ARL4C ARL6IP1 ARL6IP4 ARL6IP5 ARNT2 ARPC1B ARPC4 ARPP19 ARRB2 ARVCF ASAH1 ASAP2 ASAP3 ASB1 ASB9 ASCC3 ASF1B ASH2L ASIC3 ASPM ASS1 ATF1 ATF3 ATF4 ATF5 ATF6B ATG4B ATMIN ATOSB ATP1A1 ATP1B1 ATP1B2 ATP2B4 ATP5F1A ATP5MC1 ATP5MC2 ATP5MC3 ATP5MJ ATP5PB ATP5PD ATP6AP1 ATP6AP2 ATP6V0A2 ATP6V0B ATP6V1C1 ATP6V1D ATP7A ATPAF2 ATR ATXN2L AUNIP AUP1 AURKA AURKB B3GALT4 B4GALT7 BABAM1 BAG3 BAMBI BARD1 BASP1 BBOX1 BBS9 BCAS1 BCL2A1 BCLAF1 BDH2 BECN1 BET1L BHLHE40 BICC1 BICRA BIRC5 BLCAP BLK BLM BLVRA BMERB1 BMP7 BMPR2 BNIP3L BORCS6 BRCA1 BRD3 BRD3OS BRD4 BRPF1 BRWD1 BTBD1 BTBD2 BTN2A2 BTN3A3 BUB1 BUB1B BUD31 BZW1 C17orf75 C1orf116 C1orf159 C1orf174 C1orf54 C2CD5 C2orf72 C3orf18 C5orf15 CACFD1 CACNA1C CACNA1H CACNG2 CACYBP CALML3 CALU CAMLG CAMSAP2 CAMTA2 CANT1 CANX CAPN1 CAPN10 CAPN11 CAPN15 CAPN2 CAPNS1 CARF CARS1 CARS2 CASC3 CASP1 CASP3 CASP7 CAST CAT CBFB CBX3 CBX4 CBX5 CC2D1A CCDC121 CCDC170 CCDC177 CCDC51 CCDC57 CCDC6 CCDC85B CCDC86 CCDC91 CCDC92 CCHCR1 CCL4 CCN1 CCN5 CCNB1IP1 CCNB2 CCNC CCND1 CCND3 CCNF CCR1 CCR2 CCSER2 CCT4 CCT5 CCT7 CD151 CD209 CD320 CD37 CD40 CD5 CD58 CD81 CD82 CDADC1 CDC123 CDC14B CDC20 CDC25A CDC25B CDC34 CDC37L1 CDC42 CDC45 CDC50A CDC6 CDC73 CDCA3 CDCA4 CDCA8 CDCP1 CDH2 CDH22 CDH4 CDH5 CDK1 CDK2 CDK2AP1 CDK3 CDK4 CDK5R2 CDK7 CDKN1A CDKN3 CDON CDT1 CEBPB CELSR1 CENPC CENPF CENPM CENPQ CENPU CEP131 CEP164 CEP295 CEP57 CEP63 CEP68 CERK CERS4 CETN3 CFAP46 CH25H CHAC1 CHCHD7 CHD5 CHEK2 CHERP CHMP1B CHMP4A CHST2 CHUK CIAO3 CIZ1 CKAP2 CKAP5 CKS2 CLBA1 CLCN3 CLCN5 CLDN8 CLEC1A CLGN CLIC1 CLIC4 CLINT1 CLN3 CLN6 CLSTN1 CLSTN2 CLTA CLTB CMAS CNDP2 CNKSR1 CNN2 CNOT1 CNOT9 CNP CNR2 COA1 COASY COG2 COL21A1 COL3A1 COL4A4 COL4A5 COL4A6 COL8A2 COL9A1 COPA COPB1 COPB2 COPS3 COPS7A COPZ2 COQ2 COQ3 COQ4 COQ9 CORO1B CORO1C COTL1 COX10 COX5B COX6C COX7A1 COX8A COXFA4L2 CPA3 CPE CPLANE1 CPNE1 CPNE3 CPNE6 CPOX CPQ CPTP CRABP2 CRCP CREB1 CRH CRISP2 CRK CRKL CRTC1 CSE1L CSF1R CSF2RA CSK CSNK1A1 CSRP1 CST3 CSTB CTDP1 CTNND1 CTPS1 CTR9 CTSB CTSC CTSL CTSW CUEDC2 CUL4B CUL7 CUL9 CUX2 CXCR3 CXXC1 CXXC4 CYC1 CYCS CYP1B1 CYP27B1 CYP2D6 CYP39A1 CYP3A4 CYP4F11 DAD1 DAG1 DAGLA DAPK3 DARS2 DAZAP1 DAZAP2 DBF4 DBF4B DCAF11 DCAF16 DCAF17 DCAF6 DCK DCN DCP2 DCPS DCTD DCTN2 DCTN3 DCX DDB2 DDHD2 DDIT4 DDN DDX11 DDX39A DDX42 DDX50 DECR1 DEGS1 DEK DENND1B DENND6B DEPTOR DGKG DGKZ DHRS7 DHX9 DIPK1A DKC1 DLD DLGAP1 DLGAP5 DMPK DNAAF2 DNAJA3 DNAJB1 DNAJB2 DNAJB6 DNAJC17 DNAJC2 DNAJC4 DNAJC7 DNAJC9 DNALI1 DNASE2 DNMT1 DNMT3A DOC2A DOLK DOP1A DPH2 DPYSL2 DRAP1 DSTN DTL DTX4 DTYMK DUOX1 DUS1L DUSP11 DUSP14 DVL2 DYNC1H1 DYNC1LI2 DYNLRB1 DYRK1B E2F4 E4F1 EAPP EBI3 EBP ECHDC2 ECHS1 ECT2 EDIL3 EDN1 EEA1 EEF1A1 EEF1A2 EEF1B2 EEF1E1 EFCAB11 EFCAB14 EFHD1 EFNB3 EFR3A EFS EHBP1 EHBP1L1 EHD4 EIF1 EIF2B4 EIF2S1 EIF2S2 EIF4A3 EIF4B EIF4EBP1 EIF4H EIF5 EIF5A EIF5A2 EIF5B ELAVL2 ELAVL4 ELF2 ELK1 ELMO3 ELN ELOVL1 ELP5 ELSPBP1 EMP3 ENO1 ENOPH1 ENPEP ENTPD7 ENTREP2 EPB41L1 EPB41L2 EPB41L3 EPB41L4A EPHA5 EPN3 EPRS1 EPS8L1 EPS8L2 ERBB2 ERCC1 ERCC6L ERICH1 ERO1A ESD ESF1 ESPL1 ESYT1 ETNK1 ETS1 ETV7 EXOC2 EXOSC7 EXOSC8 EXOSC9 EXTL3 EZH2 F10 F8 FABP5 FAF2 FAH FAHD2A FAM193A FAM3C FAM50B FAM53C FAM8A1 FANCG FANCI FAP FASTKD2 FASTKD5 FAU FBXL18 FBXL6 FBXO2 FBXO21 FBXO28 FBXO38 FBXO5 FBXO7 FCGR2B FCGR2C FCMR FCRL2 FDFT1 FERRY3 FEZ1 FEZF2 FGF12 FGF2 FGFR1 FH FHL2 FHL5 FIBP FICD FIRRM FKBP15 FKBP1A FKBP1B FKBP3 FKBP4 FKTN FLCN FLOT1 FLOT2 FMNL1 FMO1 FMOD FMR1 FN1 FNBP4 FOSL1 FOXI1 FOXO3 FOXP3 FRK FRY FRZB FTL FUT1 FUT8 FXR2 FXYD6 FZD5 FZD9 FZR1 G3BP1 G3BP2 GAB2 GABPB1 GABRA2 GAD2 GADD45B GAGE1 GAL GAL3ST1 GALC GALNT10 GALNT2 GALT GAMT GAR1 GART GAS6 GATD3 GBP1 GCA GCKR GDAP1L1 GDAP2 GDE1 GDF15 GDI2 GDPD3 GEMIN2 GFUS GGCT GGCX GGH GGNBP2 GGPS1 GHITM GINS1 GIPC2 GJA1 GJB1 GLOD4 GLRX GLRX3 GLRX5 GLT8D1 GLYAT GMFB GNAI2 GNAS GNAZ GNB2 GNE GNG13 GNG5 GNL2 GNPDA1 GNRH1 GOLGA7 GOLGA8A GOLPH3 GOLPH3L GPAA1 GPHN GPKOW GPLD1 GPM6B GPNMB GPR132 GPR153 GPR176 GPR22 GPR4 GPR87 GPS1 GPSM2 GRB7 GREM1 GREM2 GRHPR GRIK1 GRN GRPEL1 GSS GSTA4 GSTM2 GSTM4 GSTP1 GSTZ1 GTF2A2 GTF2H5 GTF2IRD1 GTF3C4 GTF3C5 GTPBP1 GTPBP8 GUK1 GUSB GYG1 H1-2 H2AC18 H2AC8 H2AX H2BC11 H2BC12 H6PD HACD1 HACD2 HACD3 HAGH HAND2 HARS1 HAT1 HAUS4 HBP1 HCN2 HDAC1 HDAC2 HDDC2 HEATR1 HEATR3 HECA HECTD3 HERC1 HIF1A HIPK2 HIVEP1 HJURP HLA-C HLA-DOB HLA-DPA1 HLA-DQB2 HLTF HMG20B HMGB1 HMGCL HMGCS1 HMGN2 HMGXB3 HMMR HNRNPA1 HNRNPA2B1 HNRNPC HNRNPD HNRNPF HNRNPH1 HNRNPM HNRNPR HOXA1 HOXA2 HOXA3 HOXB2 HOXB9 HPS5 HPSE HPSE2 HRH3 HSD17B10 HSD17B2 HSD17B3 HSF1 HSF2 HSP90AA1 HSPA14 HSPA4L HSPA5 HSPA8 HSPB1 HSPB6 HSPD1 HTATSF1 HTT HUS1 HYAL4 HYI IARS1 IARS2 IBTK ICAM5 ICMT IDH3A IER3 IFNAR2 IFNGR2 IFRD2 IFT38 IFT52 IFT70A IFT74 IGBP1 IGFBP3 IGFBP4 IGSF6 IL10RA IL11RA IL15RA IL18RAP IL21R IL24 IL2RA IL36R IL4R IMP3 IMPA1 IMPA2 IMPDH1 IMPDH2 INPP1 INPP5A IP6K2 IPO9 IQCK IRAK1 IRAK3 IRF2BP1 IRF6 IRF7 IRF9 IRS1 ISLR ISOC2 IST1 ITGA1 ITGA4 ITGA8 ITGB1BP1 ITGB3BP ITGB5 ITM2A ITPA ITPRID2 JADE1 JAK3 JHY JMJD4 JMJD6 JPT1 JUN JUP KANK2 KANK3 KANSL1L KAT6A KAT7 KATNIP KCNK2 KCNK3 KCNMB3 KCNS3 KCNV1 KCTD14 KCTD15 KCTD17 KCTD2 KCTD9 KDELR1 KDELR2 KDELR3 KDM2A KDM3A KDR KIAA0232 KIAA0319 KIDINS220 KIF11 KIF14 KIF15 KIF18B KIF20A KIF22 KIF3C KIF5A KIF5B KIFAP3 KLF7 KLHL27 KLK6 KLKB1 KLRB1 KLRG1 KPNA2 KPNA4 KRT10 KRT18 KRT23 KRT32 KRT75 LANCL1 LAP3 LAPTM4A LAPTM4B LARP4 LARS2 LASP1 LATS1 LBR LDHB LDLR LETMD1 LGALS1 LGALS3BP LGALS4 LGALS9 LHCGR LIG1 LIG4 LILRB2 LIMK1 LMBR1L LMF1 LMNB1 LMNB2 LMO3 LMTK2 LNPEP LONRF3 LPAR2 LPCAT3 LPGAT1 LPIN2 LPXN LRBA LRIG2 LRP10 LRP12 LRP4 LRP8 LRPAP1 LRRC1 LRRC20 LSAMP LSM14A LSM3 LSM4 LSM5 LSM6 LSM7 LSR LTBP3 LUZP1 LY86 LYPLA1 MACF1 MACIR MACO1 MACROD1 MAGED2 MAGEF1 MAGOHB MAGT1 MAK MALL MALT1 MAML1 MAN1A2 MAN2C1 MAP2K3 MAP3K3 MAP3K4 MAP4K1 MAP4K4 MAP9 MAPK1 MAPK10 MAPK1IP1L MAPK7 MAPKAPK2 MAPRE3 MAST2 MAT2A MB MBOAT7 MBP MBTPS1 MCF2L MCM10 MCM2 MCM5 MCM7 MCPH1 MCTP2 MCUR1 ME2 MED1 MED20 MED21 MED22 MED24 MED6 MED9 MEGF6 MELK MERTK MEST METAP1 METRN METTL13 METTL22 METTL8 MFAP3L MFNG MFSD1 MGAT1 MGAT3 MGLL MGST2 MID2 MIER2 MIF MIIP MINDY1 MKI67 MKRN2 MLXIP MMACHC MMP2 MMP28 MMP3 MMRN1 MOB3B MOBP MOCS1 MOG MOSPD1 MPC2 MPDU1 MPG MPZ MPZL1 MPZL2 MR1 MRFAP1L1 MRNIP MRPL12 MRPL17 MRPL19 MRPL20 MRPL24 MRPL28 MRPL33 MRPL40 MRPL42 MRPL58 MRPS12 MRPS14 MRPS16 MRPS2 MRPS30 MRPS31 MRPS33 MRPS34 MRPS35 MRPS7 MRTO4 MSH3 MSMO1 MST1 MT1E MTA1 MTCL2 MTERF3 MTERF4 MTFR1 MTHFD2 MTM1 MTMR3 MTO1 MTOR MTPAP MTSS2 MTX2 MUL1 MVP MYBL1 MYC MYCBP MYDGF MYL12A MYLIP MYO10 MYO1D MYO9B MYOF MZB1 MZF1 NAA35 NAA50 NAB2 NALF2 NAMPT NAP1L1 NAPA NASP NAT1 NAXD NBN NBPF10 NCAM2 NCAPG NCAPG2 NCAPH NCAPH2 NCBP1 NCOR2 NCS1 NCSTN NDC1 NDFIP1 NDNF NDOR1 NDRG3 NDUFA1 NDUFA3 NDUFAB1 NDUFAF3 NDUFB11 NDUFB3 NDUFB4 NDUFC1 NEB NECAB2 NECTIN3 NEDD4 NEIL3 NELFB NELL2 NEMP1 NENF NET1 NEU3 NFKB1 NFKBIA NFKBIL1 NGDN NGF NHERF1 NIPA2 NIPSNAP1 NIT1 NLGN4X NLK NMRK1 NOAZFP NOL12 NOLC1 NOP56 NOTCH2 NPC1 NPC2 NPDC1 NPEPL1 NPEPPS NPHP4 NPIPB3 NPLOC4 NPTX2 NPY NQO1 NR2C1 NR2C2 NR2F2 NR2F6 NR5A2 NRAS NRDC NRDE2 NRG2 NRIP1 NRXN2 NRXN3 NSMAF NSMCE4A NSMF NSUN5 NT5DC3 NTHL1 NUBP1 NUCLEOLIN NUDCD3 NUDT1 NUDT2 NUP107 NUP188 NUP210 NUP43 NUP58 NUP62 NUP85 NUP88 NUP93 NUPR1 NVL NXPH3 NXPH4 NXT2 OARD1 OASL OCEL1 OGFOD3 OGG1 OGT OLR1 OR10H3 OR12D2 ORC2 ORMDL2 OS9 OSBPL10 OSBPL11 OSGIN2 OSR2 OTUD4 OXA1L OXSR1 P2RX7 P4HA1 PA2G4 PABPC1 PAF1 PAFAH1B3 PAICS PAK1IP1 PAK4 PALS1 PANK2 PAPSS2 PARD6A PARP1 PARP2 PATJ PBK PBX2 PCBD1 PCBP4 PCCB PCGF3 PCID2 PCLAF PCNA PCYT1B PDCD5 PDE10A PDE1B PDE8A PDIA5 PDLIM2 PDPR PDS5A PDSS1 PDXK PDYN PDZD7 PDZD8 PDZRN3 PEA15 PEG10 PELI1 PEMT PEX13 PEX5L PFAS PFDN1 PFKFB2 PFKL PFKP PFN1 PGAM1 PGF PGLS PGM1 PGM5 PGPEP1 PGRMC1 PHB1 PHB2 PHC2 PHC3 PHF2 PHF20L1 PHGDH PHKB PHTF1 PHYHIP PIAS1 PIAS4 PIGG PIGL PIGT PIK3C2G PIK3CA PIN1 PINK1 PIP4K2B PIP5K1C PIR PITPNC1 PITRM1 PKM PKMYT1 PKN1 PKP2 PLA2G12A PLA2G15 PLA2G3 PLA2G4A PLA2R1 PLAA PLAAT1 PLAAT3 PLAU PLCB1 PLCG1 PLEKHA6 PLEKHH3 PLIN2 PLK1 PLPP3 PLS1 PLSCR3 PLXNA1 PLXNB1 PLXNB3 PMF1 PMM2 PMP22 PMPCA PNKP PNMA1 PNP PNPLA6 PNPO POF1B POLA1 POLA2 POLD1 POLE POLE2 POLE3 POLG2 POLQ POLR2C POLR2D POLR2E POLR2G POLR2K POLR2L POMT1 POP4 POT1 PPA2 PPCS PPFIBP1 PPIA PPIC PPIE PPIH PPIP5K2 PPM1G PPM1H PPOX PPP1R12B PPP1R13B PPP1R14B PPP1R16B PPP1R1A PPP1R2 PPP1R26 PPP1R37 PPP1R8 PPP2CA PPP2R2A PPP2R3A PPP2R3C PPP2R5A PPP2R5C PPP2R5E PPP3CA PPP6C PPP6R3 PRAF2 PRC1 PRDM10 PRDM2 PRDX1 PRDX4 PRG4 PRKAG1 PRKCA PRKCZ PRLR PRMT1 PROCR PRPF18 PRPF39 PRPF4 PRR13 PRR14 PRR36 PRR7 PRSS16 PRSS23 PRSS8 PRUNE1 PSEN2 PSIP1 PSMA3 PSMA6 PSMA7 PSMB7 PSMC2 PSMC4 PSMC6 PSMD10 PSMD11 PSMD13 PSMD3 PSMD4 PSMD8 PSMD9 PSME1 PSME3 PSRC1 PTBP2 PTBP3 PTCD3 PTCH1 PTER PTGER2 PTGER3 PTGES3 PTK2 PTK2B PTPN1 PTPN12 PTPN14 PTPN7 PTPRF PTPRH PTPRN PTPRN2 PTPRO PTPRT PTTG1 PUF60 PURA PWP1 PWP2 PXDC1 PYCR1 PYGL QTGAL QTRT2 R3HCC1L RAB11FIP2 RAB11FIP3 RAB17 RAB4B RAB5A RAB6A RAB8A RABAC1 RAC3 RACGAP1 RAD51AP1 RAD51B RADX RAE1 RAI14 RALB RALGPS2 RAN RANBP1 RANBP6 RAP1GAP RARRES2 RASGRP2 RASL12 RASSF7 RB1CC1 RBL1 RBM14 RBM3 RBM34 RBMS1 RDH5 RECQL REEP2 REEP5 RELB RETREG3 RFC2 RFC3 RFTN1 RGN RGS3 RHBDF1 RHCE RHEB RHOA RHOB RHOD RHOT2 RIC3 RIC8B RIDA RIMBP2 RLIG1 RMC1 RMI1 RMND5B RNASE1 RNASEH2A RND1 RND2 RNF10 RNF125 RNF138 RNF5 RNMT RNPS1 ROBO3 ROBO4 ROR2 RPA1 RPA3 RPGR RPH3AL RPIA RPL10 RPL12 RPL13A RPL15 RPL23A RPL26L1 RPL30 RPL32 RPL36 RPL36AL RPL37A RPL38 RPL4 RPL41 RPL6 RPLP0 RPLP1 RPN1 RPP30 RPP40 RPRD2 RPRM RPS13 RPS14 RPS15A RPS2 RPS20 RPS27A RPS29 RPS3A RPS4X RPS4Y1 RPS6KA1 RPS6KA5 RPS6KA6 RPS8 RPS9 RPUSD2 RRAD RRAGA RRM1 RRP15 RRP1B RSAD1 RSU1 RTL8A RTL8C RTN2 RTRAF RUNX1T1 RUNX2 RUVBL1 RWDD2B RXYLT1 RYBP RYR3 S100A13 S100A6 S1PR1 SAC3D1 SACM1L SACS SAE1 SAMD14 SAP30L SAR1A SART1 SBF1 SCAF8 SCAMP3 SCAMP5 SCAND1 SCARB1 SCARB2 SCARF1 SCG2 SCGB1D2 SCN2B SCN3B SCN4A SCN8A SCNM1 SCRIB SCRN3 SDC1 SDHAF1 SDHAF3 SDR39U1 SEC11A SEC13 SEC23A SEC23IP SEC24C SEC61A1 SEMA3A SEMA3C SEMA4C SEMA4D SEMA4G SEPHS1 SERBP1 SERPINB13 SERPINI1 SERTAD3 SETD1B SETD3 SF3B2 SF3B3 SF3B5 SFRP4 SGCA SGCB SGF29 SGK1 SGTA SH2B2 SH2D3A SH3BGRL SH3BGRL3 SH3BP5 SH3GLB2 SH3PXD2A SHB SHCBP1 SHLD2 SHMT2 SIGLEC8 SIGLEC9 SIGMAR1 SIPA1L1 SIRT2 SIVA1 SKIC8 SLAMF7 SLC12A7 SLC15A3 SLC17A9 SLC1A5 SLC1A6 SLC20A1 SLC22A17 SLC24A3 SLC25A15 SLC25A20 SLC25A32 SLC25A6 SLC26A6 SLC27A3 SLC27A6 SLC29A3 SLC2A9 SLC30A5 SLC31A2 SLC34A2 SLC35A1 SLC35A5 SLC35B1 SLC35E2B SLC38A1 SLC3A2 SLC4A8 SLC6A11 SLC6A16 SLC6A6 SLC6A9 SLC75A1 SLC7A1 SLC8A1 SLC8A2 SLIRP SLTM SMAD1 SMAP1 SMARCA4 SMARCC1 SMARCD1 SMARCD2 SMARCE1 SMC2 SMC4 SMG5 SMG6 SMG9 SMNDC1 SNAI2 SNAP23 SNAPC4 SNAPC5 SND1 SNF8 SNPH SNRNP25 SNRNP27 SNRNP40 SNRPA SNRPB2 SNRPD1 SNRPE SNRPF SNU13 SNW1 SNX13 SNX16 SNX17 SNX24 SNX27 SNX6 SNX7 SOD2 SORBS3 SORCS3 SORL1 SOWAHC SOX13 SOX4 SPDL1 SPG21 SPG7 SPIDR SPINT1 SPOCK3 SPR SPRED2 SPRR1B SPRYD7 SPSB1 SPTB SPTLC2 SQSTM1 SREBF2 SRM SRPRB SRPX2 SRRT SRSF1 SRSF3 SRSF7 SSB SSR1 SSR2 SSRP1 ST3GAL1 ST8SIA4 STAB1 STAM STAMBP STAT5B STEAP1 STEEP1 STIL STIP1 STK25 STK3 STK4 STMN1 STOM STOML2 STUB1 STX2 STX6 STXBP1 STXBP5L SUCLA2 SUCLG2 SUPT16H SUPT20H SUPT7L SUPV3L1 SUSD6 SYMPK SYN1 SYNPO SYT11 TAB2 TACC3 TADA3 TAF10 TAOK2 TAPBPL TARBP1 TARBP2 TARS1 TASL TASOR TBC1D16 TBC1D17 TBC1D22A TBC1D4 TBC1D5 TBCB TBCD TBP TBPL1 TBX5 TBX6 TBXAS1 TCERG1 TCF7L1 TCFL5 TCP11L1 TCTN3 TDP1 TEF TEFM TEK TEKT2 TENT4A TES TESK1 TEX2 TEX261 TFAP2A TFAP2C TFAP4 TFDP1 TFEC TFPI2 TGFBR3 THADA THBS3 THNSL2 TIMCC TIMM13 TIMM17B TIMM22 TIMM23 TIMM9 TIPIN TJAP1 TJP1 TJP3 TK1 TKT TLCD3A TLE1 TLK2 TM2D1 TM4SF1 TM9SF2 TM9SF3 TMBIM6 TMCC1 TMCO1 TMED1 TMED10 TMED3 TMEM106C TMEM109 TMEM11 TMEM123 TMEM127 TMEM131 TMEM131L TMEM140 TMEM161A TMEM176B TMEM258 TMEM35A TMEM39B TMEM50A TMEM53 TMEM70 TMEM80 TMEM97 TMEM9B TMX1 TNFRSF10B TNFRSF14 TNFRSF1B TNFRSF21 TNFSF14 TNIP1 TNK1 TNNI3 TNNI3K TNNT3 TNPO1 TNPO2 TNS3 TOE1 TOMM34 TOMM40 TOMM70 TOP2A TOP2B TOP6BL TOR1A TOR1B TOX4 TP53 TP53BP1 TP53I3 TP73 TPBG TPCN1 TPD52 TPI1 TPM1 TPP1 TPPP3 TPX2 TRA2B TRAK2 TRAP1 TRAPPC10 TRAPPC12 TRAPPC14 TRAPPC3 TRAPPC4 TRAPPC6A TREM2 TRIAP1 TRIB3 TRIM2 TRIM21 TRIM22 TRIM45 TRIM62 TRIP11 TRIP13 TRMT112 TROAP TRPC6 TRPM1 TRPV2 TSEN34 TSFM TSKS TSLIG3A TSNAX TSPAN14 TSPAN15 TSPAN2 TSPAN3 TSPAN4 TSPAN6 TSPO TSPOAP1 TSPYL1 TSPYL4 TSR1 TSR2 TTC22 TTC38 TTC39A TTC4 TTK TTLL1 TTLL12 TTLL3 TUBA1B TUBB TUBB4A TUBB6 TUBD1 TUT7 TVP23B TWF2 TXLNA TXN TXNL4B TXNRD1 TXNRD3 TYMS TYRO3 TYROBP TZMP1 UAP1 UBA1 UBA2 UBA52 UBA6 UBAC1 UBE2A UBE2C UBE2D2 UBE2E1 UBE2L6 UBE2S UBE2V2 UBE2W UBE3B UBE3C UBN1 UBP1 UBR5 UBR7 UBTF UCK2 UCN UFM1 UGDH UGP2 UMPS UNC119B UNC5B UPB1 UQCR10 UQCR11 UQCRQ URB2 URM1 USP1 USP19 USP22 USP33 USP5 USP7 UTP11 UTP25 VAMP3 VAPA VAPB VARS1 VAT1 VCPIP1 VDAC1 VEGFA VEGFC VEZF1 VGF VGLL4 VPS11 VPS13D VPS26A VPS37C VPS4A VPS52 VPS8 VRK1 VTI1B VWF WAPL WAS WASF2 WASHC3 WASHC4 WASHC5 WBP2 WBP4 WDR12 WDR3 WDR45 WDR46 WDR48 WDR82 WHRN WNT4 WNT6 WNT7A WRN WSB1 WWTR1 XBP1 XDH XPNPEP1 XRCC5 XRCC6 YBX3 YIPF4 YKT6 YLPM1 YME1L1 YTHDF1 YTHDF2 YTHDF3 YWHAZ ZAP70 ZBED2 ZBP1 ZBTB1 ZBTB3 ZBTB33 ZBTB48 ZC3H4 ZCCHC24 ZCCHC8 ZDHHC24 ZDHHC6 ZFAND5 ZFP2 ZFP36 ZFP64 ZFPL1 ZFYVE21 ZFYVE9 ZIC1 ZKSCAN4 ZKSCAN8 ZMIZ1 ZMPSTE24 ZNF124 ZNF154 ZNF174 ZNF175 ZNF180 ZNF215 ZNF217 ZNF226 ZNF250 ZNF273 ZNF276 ZNF280B ZNF282 ZNF350 ZNF391 ZNF395 ZNF423 ZNF440 ZNF451 ZNF460 ZNF484 ZNF500 ZNF518A ZNF536 ZNF580 ZNF654 ZNF669 ZNF675 ZNF696 ZNF7 ZNF76 ZNF79 ZNF821 ZNHIT3 ZSCAN18 ZSWIM1 ZSWIM8
